Source: Rummagene, which extracts columns of genes from supplementary tables. Genes are given as human symbols even where the study used another organism, and not in the table's order.

Genes (20): ACE, CASP1, CASP3, CCL2, CD40, CD86, CRP, FOS, FOXP3, GAPDH, ICAM1, IL10, IL6, MYD88, NOD2, PTGS2, TLR2, TLR4, TLR9, TNF
Column: 41598_2020_Article_78511.nxml--HGNC_symbol
Caption: MSEA analysis found several interesting microbe-mediated disease-gene associations (Table **3**)  Top enriched gene-disease connections via microbes identified using MSEASREBF1LPLFABP4ATG16L1CCL11FUT2HCKRAB14TFMAPK8

Genes (10): ATG16L1, CCL11, FABP4, FUT2, HCK, LPL, MAPK8, RAB14, SREBF1, TF
Column: 41598_2020_Article_78511.nxml--Gene

Paper: PMC7722755
